Paper: PMC6316133
Source: Rummagene, which extracts columns of genes from supplementary tables. Genes are given as human symbols even where the study used another organism, and not in the table's order.

Column: mmc2.xlsx-Sheet1-Unnamed_3
Caption: for 77% (n = 306) of the identified proteins when HSF1 was chronically inhibited (**Table S1**)  Table S1. Complete List of Identified Protein Groups, Including Statistics, Related to Figure 2
Genes (1723): TOPBP1, PCBP2, ABCB7, ZNF292, RBM6, ALDH3A2, CHD4, ZMYND8, TMED9, PRIM1, RPL4, ZC3H11A, DLGAP5, SLC33A1, PTK7, SIMC1, USP9X, ATAD2, SUDS3, RAB1B, GTPBP4, JUP, MALT1, SPTLC1, YY1AP1, NDUFB8, NHP2, RBM39, NSD1, RERE, GHDC, YIPF3, ARB2A, SSB, ZMIZ2, TRIM28, GTF3C6, PRDM15, CSE1L, TSHZ2, MAVS, NCOR2, SMC5, CERS2, RPL14, PSMC1, SLC30A9, MTDH, ZNF592, ZNF462, SAMD1, XRCC4, CCAR1, DDX10, NOP16, ZNF174, YWHAE, ZNF100, SUB1, PHF20L1, SSR4, RPS23, ZNF483, DEK, TFDP1, ADNP2, NCOA3, SPC24, LMNA, CHD1L, HUWE1, FCF1, RPL10A, SOD2, EP300, TMX2, ATF6, ADISSP, BCLAF1, TBC1D9B, SETDB1, PBK, DERL2, WDR18, PTGES3, DNTTIP1, TSPAN6, MORC4, GTSE1, CPSF7, TSPYL1, MSANTD4, USP1, ZMYM2, SMARCB1, AS3MT, ZNF92, LRBA, ZNF76, TP73, ATP13A1, TBL3, MORC3, RAD54L2, FTSJ3, CYP4X1, NASP, ZNF521, TCF7L2, SPEN, KIF18A, GOLGA5, PHAX, DDX39A, TPI1, DYRK1A, BARD1, FASN, LMAN1, GEMIN5, AP2A2, PSMA5, VAPA, ELMOD2, UTP14A, PARN, RUVBL2, HSF1, AGPS, ESYT1, TSC2, RCOR1, LMAN2, MPI, PCNA, SRRM2, NCAPD3, HDLBP, XIAP, QSER1, NFXL1, PIAS2, NIFK, AKT1, RAB5A, RFX1, PPA1, PUS1, SNW1, SKIC8, NSUN2, CDC5L, MGST3, ZNF106, VIM, TBC1D13, PRICKLE3, EHMT1, RSBN1, VRK1, RPL24, SALL3, ZNF574, UBR7, VMP1, FKBP5, ZNF267, METAP1, COPB1, SKIL, TCOF1, POU3F2, ASPH, ATP6AP2, ZBTB4, HNRNPH1, RPN2, EFNB1, SYF2, PRDX1, RPL21, CHD8, CCAR2, SETX, GPATCH4, PRPF4, HNRNPA3, SAP130, CBX1, HNRNPA2B1, TOP2A, RPS3A, CBX3, CAT, BRCC3, ARG1, INTS4, TRUB1, SPINDOC, CIP2A, ARID2, RPL27A, POLR3D, ZFP3, RPS6KA5, ESCO2, BRD9, NRDC, ZNF652, PRCC, DUSP11, SCAMP1, STT3B, STIM1, GDPD1, MACROH2A1, WDHD1, BRMS1L, HSP90AB1, MLH1, CLPTM1L, GRAMD1A, NUP205, NUP188, MCU, CMTR1, MYEF2, GPI, BMP2K, EIF2AK2, CDCA7L, DEGS1, PML, MBIP, DKC1, KDM4B, NXF1, UBE2I, PLAGL2, ATP2B4, ZNF451, SOAT1, AKAP8, UBAP2, RBAK, PHF6, ZNF121, CDC20, ERGIC2, PLRG1, NOC4L, BCL11B, NUCLEOLIN, RPS6, CCT6A, POLR1G, NVL, RPS3, ARHGDIA, ZBTB25, F11R, SCAF11, FASTKD2, ZNF319, TCF20, MYSM1, ZNF687, RADX, RPL8, DCTN4, SRPRB, EIF3E, POLK, PRAF2, HOXA1, ATP2B1, NGDN, DHX30, STX5, SLTM, FOXM1, INTS3, ZGPAT, FLNA, TBC1D2B, POLA1, NUDCD2, KDM5A, NONO, KLF3, BLM, DROSHA, MCM10, STX10, NOL8, HDAC2, HNRNPH2, SMARCA5, RRP7A, USP34, SAE1, RALY, MAFB, ZNF263, LTV1, RABAC1, PSPC1, FIP1L1, DAXX, RESF1, CANX, ZNF221, TWF1, RNPEP, PRMT5, PPM1D, EIF3G, BAZ2A, MAFG, CFL1, ALG5, ZNF638, SLF2, CHERP, SEC63, TAP2, PKM, PPIL4, HP1BP3, ARID3A, YBX1, ZNF12, RNGTT, RPRD2, UTP6, XRCC5, SCML2, PBXIP1, PRPF3, CLCC1, CDC73, CAMLG, SOX5, AXIN1, MRS2, RRP1B, GEMIN4, FAR1, BUB3, GPKOW, PHF23, ZNF189, NOC3L, SART3, ZNF711, VRK2, TRMT1L, TADA3, CFAP36, TBCD, FDPS, PRP4K, LIN37, NOSIP, TFIP11, TIMM21, SMCHD1, KCTD15, PAPOLG, PDCD2, PHF14, HMG20B, RPS11, MSL2, ZFP62, SND1, SCARB2, TEAD4, ATP1B1, PTBP1, ATP2C1, RNF2, ATP11C, CTNNBL1, MPZL1, DCAF13, GSE1, BCL11A, TNRC18, TEX264, YY1, NOL11, POLR3E, MTCH1, RBM14, ZNF430, NNT, EXO1, UHRF2, MKRN2, PCF11, RPL11, BAX, CAMK2G, YIF1A, ZNF107, HELZ, CHD3, LRIF1, IKZF3, CTNND1, HJURP, CASP14, VRK3, FKBP4, LTN1, CEPT1, SON, ALDOA, SUPT16H, SNIP1, CTR9, DDX31, UTP3, LTA4H, DDX18, PRDM2, SALL2, OSBPL8, CHD9, BCOR, GLYR1, RANGAP1, RNF40, TDP1, SRSF7, WIZ, ATXN2L, TYMS, SERBP1, ZKSCAN4, GHITM, ZBTB33, ARID4B, DDX1, LEMD3, MAZ, KNOP1, MIS18BP1, DDOST, ZBTB6, SLC3A2, RPL19, ANGEL2, HTATSF1, NCAPG2, EIF4H, RBM22, XRCC6, IK, DIS3, DNAJC5, YEATS2, BAZ1A, HMCES, TOE1, EHMT2, JMJD1C, POLA2, RAB5C, NCOA1, AP2A1, TASOR, SF3B2, NKD1, CPD, MTA1, COPA, VPS35, C6orf163, CALML5, SEC61B, ZNF512, HNRNPL, RIF1, ZNF224, PSMD6, SF3A3, RTF1, VAPB, AAR2, ORC2, FANCM, SF1, SKA3, CDC50A, FASTKD5, IRF2, SKP2, RER1, KIF4A, PHF12, CDK11A, ORC6, EXOC6, COPS3, RPL15, KDM1B, SEC16A, MECOM, ZNF420, RRP15, SLC4A1AP, USP48, NUP107, ELF2, PARL, NKTR, KIF20B, SMARCC2, KAT6B, RPL6, WDR3, NSMCE2, ONECUT2, ATF4, LLPH, ZMYM3, SMARCA4, OGT, KPNB1, GATAD2A, PHF8, ORC5, ERCC4, KDM5B, NUP210, HNRNPU, ZNF646, AUP1, ATAD1, RRP8, STOM, STAMBP, WAC, BNIP1, BCORL1, KCTD1, KAT7, C14orf93, ZBTB8A, ZNF691, CLASP1, DHX15, FLVCR1, RPA1, TFE3, TTLL12, LDHB, PTRH2, NSD3, ATP6V1E1, ZNF567, POLD3, RBM26, WDR36, TRIM33, KMT5B, TRPS1, RPL18, REEP5, IQSEC1, APTX, ESYT2, TMOD3, OTULINL, HEATR1, TRA2A, ACIN1, PPP6R3, ORC3, SLC39A7, TUBA1B, CDC45, MED24, PPP4R3A, TMEM205, TMPO, FDFT1, FANCI, FNDC3A, DSP, AP3D1, CADM4, LIG1, SMARCAD1, SIRT6, ZBTB21, POLD1, ATP1A1, RAB14, SUPT5H, PPP2R1B, CBX2, RMP64, RABGAP1, SUMO3, TRMT2A, ERC2, KPNA2, ATN1, SMARCA1, PODXL, MSH6, C5orf24, RSRC2, RPL5, VAMP2, IKZF5, PTBP3, NDC1, PHC3, PSMD1, AUTS2, IGF2BP2, ZSCAN12, MYH9, KIF20A, MORF4L1, STAT1, ABCD3, TCF12, ZNF775, OMA1, FAM241A, SAMHD1, CASZ1, SGPL1, ELAVL1, PEX13, CBX5, SLU7, DSG1, SLFN11, RCC2, GANAB, BRCA2, EPHA7, SDF2L1, MAML1, FOXG1, SLX9, DDX24, ZNF195, IWS1, SLC39A14, HDAC1, SYMPK, ZFP30, ZNF146, NRIP1, NCLN, ZNF354A, NOL6, MATR3, NACC1, PIAS1, PTMA, RPS7, BRIX1, NIPBL, VARS1, IARS1, DUS1L, ATP1B3, ERGIC1, ARL6IP5, DDRGK1, PLOD1, RTN3, INO80, NCBP3, GDAP2, PGD, PIGG, GALNT3, PA2G4, DHX38, TSR1, EPHX1, SPART, MT-CO2, LIN54, POLR2A, OGFR, TSN, VEZF1, STAG2, KIAA1586, FOXP1, PDCD11, ZNF768, TPT1, CASP8AP2, SNRPA1, PSMD12, HNRNPK, CDK13, DPF3, TM9SF3, RNF216, EEF1G, CBX4, LMAN2L, FOSL2, PGRMC2, ZFPM2, PHF3, CHAF1A, RANBP2, PCYT1A, TAF2, LIG3, USE1, TRMT5, NCAPG, S100A7, WRN, SALL1, GTF2I, HNRNPA0, PPP2R5A, ZNF609, RAB8B, BPTF, LYAR, KRT2, SPCS1, SIX1, MKI67, ZC3H18, TASOR2, CCT2, HAGH, EIF3L, XRN2, WDR76, CARS2, ZNF777, SKIDA1, ANXA11, NDUFB11, KIN, PNMA8A, THAP11, RNF111, SRBD1, NOC2L, UHRF1, HOXA9, XPO1, ZMPSTE24, RBBP7, FAR2, AATF, TMEM209, NAP1L1, CCT3, RBM8A, PIAS4, ZNF397, EFTUD2, SUPT20H, ZNF639, UBE4A, PMS2, JUN, GNL3L, CDK12, HACD3, PPIA, ARMC9, GTF2IRD1, RPL3, SUPT6H, RBBP8, ATL2, WDR1, SUMO1, ZIC2, ZBTB39, MSANTD2, REXO4, ZBTB40, IFIT5, VPS35L, ESF1, MSL1, DNMT3B, IPO9, CWC22, DNAJC1, SEL1L, SRRM1, COX4I1, SMC6, NFRKB, NKD2, ZFP37, SLC39A6, GCN1, L3MBTL4, SART1, RUVBL1, SENP7, KRR1, GBF1, PDCD4, WDR33, ZMYM5, ARID5B, TRRAP, U2SURP, MEAK7, EIF4A3, OGA, MYBL2, TLE5, CWF19L1, ZNF91, LDHA, RBM25, PIAS3, RBM12B, RRP1, YIPF5, PES1, ILF3, TBCB, ZNF24, RAB1A, ARID4A, ZBTB26, RTN4, BRD1, EMC3, TIMELESS, RNF20, ZBTB2, ZC3H13, HOMEZ, HDGFL2, SUZ12, SNX3, SCLY, GNPAT, BBX, NR3C1, CCT8, GCFC2, ZNF398, ZNF143, ZKSCAN1, PSMD4, RPTOR, NCBP1, DYNC1I2, PARVA, LMNB1, LEO1, RAB7A, PHF10, GALNT2, ZNF326, SLC38A2, CBL, EPM2AIP1, ZEB1, FAM76B, RBM33, OTX1, BUB1, CKAP5, KANSL2, RABGGTB, DHFR, STX7, CACTIN, ACTN1, AGPAT1, UBTF, BRD2, METTL3, ZBTB44, QSOX2, EEF2, CS, RNASEH2A, ATL3, SEC22B, CYRIB, RARS1, SATB1, PRDM10, RBM28, GLB1L2, TMEM214, ZNHIT6, CEP83, YTHDC1, NFATC1, STX8, MFAP1, FOXF2, NKRF, DDX17, LRPAP1, STAT3, SFT2D3, PRPF8, ATP6AP1, CPSF3, RBM10, PRPF6, ZNF770, BAZ2B, ZNF746, ELAC2, LRRC59, ZBTB43, CLTC, POLDIP3, HNRNPA1, STX6, PDS5A, CDC7, LAMP1, TIPRL, FUBP3, RPL12, HELLS, GATA3, ATXN2, EIF3I, MRTO4, YLPM1, NOL10, RACK1, ABCF2, VCP, CCNL1, JAGN1, CIZ1, SKI, EXOSC9, NOP2, ZKSCAN2, FRG1, ENO1, LRCH1, COPZ1, IGF2BP1, IPO7, FAM3C, CBLL1, NAA25, EMC4, PPM1G, UBE4B, NOP58, GLG1, NSD2, RPL7A, TMED10, GPATCH8, RREB1, TMT1A, ZNF444, MTBP, ILF2, PHC1, SPCS3, PCID2, ZBED4, XAB2, SF3A2, MSH2, MCM3, ZNF644, TCF3, NCOA2, RPL7, WASHC5, FAM120C, GOLM1, FAM161A, PARP1, FLOT2, LRPPRC, DNMT1, ZMYM6, KMT2A, HAT1, ZNF280B, TP53, ZNF710, DHRS7, ZFHX3, ZKSCAN8, PIGK, UTP4, MBTD1, HOXA10, ALCAM, TAP1, ZC3H14, RBM15, PPP2R5D, SUMO2, DDX56, GMPS, VEZT, ACTG1, ARL14EP, ZNF318, TMX3, ARK2N, SF3B4, FOXJ3, HIPK2, TMEM165, AFG3L2, MEPCE, ZNF148, SOWAHC, HSDL1, TSPYL2, FOXK2, ATP2A2, TLE3, FOXD3, YME1L1, DDB1, TMTC3, RAVER1, GAPDH, PAF1, RNF169, IPO5, NPAT, TCERG1, TTC33, MECP2, ZBTB35, COIL, ZNF296, CAND1, CCNT1, PPIL2, RBBP4, ZNF629, POGZ, TXNDC12, RELCH, XPO5, CENPB, KMT2C, CENPC, BEND3, UTP25, DNAJC13, ZNF664, NOM1, TFRC, STT3A, EIF3K, CD81, IRF2BP1, ZNF680, SURF4, BRD3, MPP1, SSR3, MAFA, ZNF45, CHD7, ZNF142, INTS2, UIMC1, TMCO1, RPS2, PRPF38A, SCCPDH, AKR1A1, DSC1, DNAJB12, DDX41, UTP18, ZNF518A, ATRX, LONRF2, RCC1, CAD, CRTC3, MPHOSPH10, MPHOSPH6, SLC35E1, ALDH18A1, IRF2BPL, KAT8, CXADR, TMEM38B, RANBP1, VGLL3, SUGP2, UBXN7, UBE3C, MTMR2, FANCD2, DLX6, EYA4, KRI1, TBX1, EXOC8, GON4L, DNMT3A, CA2, PDS5B, TNPO1, KIF2C, IPO8, LMNB2, SUN2, NCAPD2, PPP1R8, MYBBP1A, PRPF40A, ZFPM1, PNN, LETM1, SNRNP200, LPCAT1, UBA2, CENPI, RAB2A, RPAP1, LAS1L, NUP93, DDX42, FGFRL1, HIPK1, ZFHX4, HSPA8, HSF2, PELP1, SPRTN, DLGAP3, DTL, SYNCRIP, SARNP, NOP14, DSTN, PATZ1, WDR75, ZBTB12, SF3A1, PDZD8, EIF3D, TBCE, HNRNPR, ANP32E, LAMP2, LCOR, ZNF467, ABLIM1, RPL18A, DNAJC8, CYFIP2, CKB, ITGA2, HACL2, ACTN4, RPL13, BRD8, VIRMA, STK39, UBAP2L, FBRS, NCSTN, GATA6, RBM4, NRP1, EMD, ZNF43, SAP30BP, NOP56, QRICH1, SDF2, HSD17B12, HNRNPH3, HNRNPF, ZFYVE16, STX4, ABRAXAS1, VAMP8, PUM3, WDR5, OCLN, RAN, ANAPC1, PBRM1, CDX2, PUF60, COMT, UBP1, NELFB, RMND1, NOLC1, MLEC, WDR70, TOP1, ZNF579, DDX47, VTI1A, SATB2, GTF3C2, ESS2, ZFP82, RAI2, DSG2, FBRSL1, LRWD1, CYP51A1, ZNF184, IRS4, DNTTIP2, RBM5, RSL1D1, STX12, NFIL3, TSC22D1, ARID1B, GTF3C4, MCMBP, SIN3B, GTF3C3, TOPORS, SGO2, ZNF460, RSF1, CUX2, BAZ1B, MSX2, GTF3C1, NACC2, ALG1, USP28, FEN1, FOXK1, SNUPN, RBM34, NR3C2, BCAP31, NCKAP1, VAMP3, EPRS1, HNRNPUL1, TBC1D4, CYFIP1, CREB5, SMAD4, MBD4, XPA, ZNF566, CEBPZ, SMPD4, XPC, PUS7, TBC1D15, CHD1, TARDBP, RAB9A, REST, CDH2, BCCIP, CLPTM1, PLXNB2, SRSF10, BNC2, KTN1, RPS14, ADAR, AMOT, VPS52, SLC1A5, GNL2, PCGF1, RRP12, SLC25A3, POR, USP22, HSP90AA1, ZNF780A, CYB5B, ZKSCAN5, EBNA1BP2, MTMR1, RPRD1A, ZNF800, ZNF813, HMBOX1, MAF, NDUFB3, ZNF655, ZCCHC7, TET3, KIF22, SHPRH, RPS17, ALKBH5, CYP20A1, NELFA, HPF1, THOC1, NUB1, NAE1, SENP1, TNPO3, DDX54, NAF1, PROX1, PPIL3, RLF, PSIP1, MGA, ZNF771, SP3, TRAM1, DDX21, MTPAP, TTC5, GAPVD1, RAB18, SLC27A2, CWC27, GLI3, PSMD11, ZNF384, SLC30A7, ZNF507, PRDM16, NUP85, HCFC1, ZBTB10, DMAP1, SLC25A5, MORC2, CNOT1, EIF4G1, NUP133, NR4A3, PCBP1, CLUH, LARP7, RBM7, E2F7, DCD, KHDRBS1, UQCC1, HEATR3, FADS2, SPCS2, DSC2, ELOVL1, PRKDC, RBM20, ZNF608, SLC27A4, NUMA1, UTP20, ZNF180, ZFR, CREBBP, BACH2, NCOR1, USO1, POU3F3, ZNF281, PELO, DCLRE1A, ARID3B, PRMT2IP, PSMA4, ATL1, KDM3B, MBD3, SLC30A1, PAXBP1, TECR, AGPAT5, DYNC1H1, CYB5R3, CUX1, CTBP1, NCAM1, SH3GLB1, KIF23, ECT2, C19orf47, NBN, ZBTB5, POLR2E, SAFB2, SCD, BRCA1, TMEM43, TOP2B, RDH11, SFPQ, CHD2, TP53BP1, BMS1, NUP43, FAM120A, MED7, PPHLN1, TTK, IRF2BP2, BRD7, MAGT1, STX18, AAAS, TRIM24, MCM7, INTS12, EIF2S1, UBA1, LEF1, MED1, ZBTB38, L3MBTL3, USP39, SMARCE1, ADAM17, WASHC4, NPM3, THOC2, RBM19, DDX46, MCM4, PPIG, NAA35, PSMD3, LPCAT2, PPP2R5E, RRS1, YY2, ZNF286A, MIDEAS, CRELD1, FAM50A, RBBP6, MASTL, ZBTB11, JPH1, ACBD6, JMJD6, FOXC1, PHF21A, RAB10, XPO7, PAFAH1B3, PHF2, SF3B1, BYSL, THOC3, AFF4, PPP1R10, GTF3C5, ATIC, ERF, RPS5, MTREX, RPS24, BTAF1, ZNF227, PRIM2, ZHX1, HIP1R, SCAMP3, STUB1, ADNP, PREB, FXR1, FIGNL1, DOCK7, MBOAT7, SIN3A, ATP6V1H, FGB, DHX9, ZNF518B, TMX4, ATF7, EYA3, ZNF845, HLA-A, H4C1, ATAD5, TBC1D20, DCPH1, ETAA1, GNL3, WAPL, SUPT7L, CEBPA, NKAP, CTCF, KNL1, DDX5, IFI16, IGF2BP3, SLX4, SSRP1, CWF19L2, NSDHL, PSMC5, APEX1, CFAP298, H3C15, L3MBTL2, KDM4A, NUFIP2, RFC1, PARP2, PRC1, RTF2, TFCP2, CADM1, ZFYVE27, ABCB10, SLX4IP, PHKA2, ZMYM1, POLR3F, MBD1, KDM5C, ARFGEF1, RAVER2, UTP11, ZNF423, ZMYM4, MTA2, TET1, POLR2C, EXOC4, ZNF516, LBR, ZMAT2, GABPA, SLC16A1, KMT2B, RBM23, RPN1, GEMIN8, C1orf35, USP11, CHAMP1, TBC1D23, CLK3, RPL23A, TDG, CRNKL1, OXA1L, DBF4, ZBTB9, TENT4B, ERCC6, RPS8, TCF7L1, SLC12A2, GLRX3, XPOT, ZNF35, ANAPC4, TMUB1, NLK, BRD4, ZCCHC12, SAFB, HLA-C, THRAP3, RPF2, TEX10, ZNF280D, RAB11B, STING1, DDX23, PSMA3, MTF1, NFATC2IP, SPTBN1, ADAM10, NCDN, TSHZ1, PHIP, FBL, BRPF3, ZBTB14, ATF7IP, CKAP4, SETD2, MAD2L1, CAMK2D, PRPF31, DDX52, HNRNPM, TSHZ3, USP7, HINT1, ESRRA, NPM1, ZNF724, NUP155, PMS1, RBM15B, USP37, PHC2, RPLP1, KDM2B, KIAA1958, UBN2, PRPF38B, ARMC6, BSG, PGRMC1, NAB2, IPO11, RAI1, FOXP4, BRIP1, ZNF445, RBM27, ZNF703, PPIE, SACM1L, MDC1, TBC1D10B, NFAT5, TIGAR, BCL7A, MIA3, GART, ZBTB1, DDX50, DPF1, EPPK1, TMX1, ZNF618, RB1, ZZZ3, DPF2, XRCC1, CACUL1, PAFAH1B1, ZNF280C, DPYSL5, ANLN, RPL22, WDR12, SAMD11, HIC2, EBP, ZMYND11, ITGB1, SLC39A10, GMEB1, SIX4, DOCK11, ZNF850, GATAD2B, ELOA, RPL9, STRIP1, RBM12, OGFOD1, NFX1, ACSL3, ITGAV, MOSPD2, PSMC4, ZEB2, RAD18, RPL10, CLSPN, ZNF827, ZNF202, TBC1D17, KDM1A, SEC62, HNRNPC, PHKB, EPCAM, BRPF1, PSMC3, AFDN, ARID1A, SRRT, ZBTB34, TOMM34, NAB1, MAK16, MTF2, MTCH2, SAP18, MCM2, ISG20L2, TDP2, SMARCC1, ETV3, EXOSC10, WT1, NAA10

Column: mmc4.xlsx-Sheet1-Unnamed_3
Caption: See also Figures S2 and **S3**  Table S3. List of SUMOylated Proteins that Recover Post Heat Shock, Related to Figure 2
Genes (165): DDX41, TRMT5, PSMC4, BCOR, PHF8, TFCP2, STAT1, PDCD11, QSER1, USP11, IRF2BPL, FOXK2, MSH6, DDX52, LRIF1, SLU7, SALL2, EIF3K, TTLL12, NFATC2IP, USP1, HPF1, ADNP2, WDR70, VEZF1, SMARCA5, LIN54, ELF2, PMS1, NACC2, KDM3B, HSF2, TET3, C19orf47, SPEN, GNL3, POLR2C, MKI67, ZNF318, RAD18, KIF23, TOPBP1, PES1, SUPT16H, ETAA1, NCOA1, POLD3, STUB1, MYBL2, ATAD5, UHRF1, SRBD1, ATAD2, DHFR, SCML2, FOXM1, PIAS4, MCM3, FEN1, NAB2, BRCA1, PPM1G, RNGTT, POLK, ZNHIT6, BYSL, LIG3, NSD2, PRC1, GTF3C5, FIGNL1, PHF21A, RADX, L3MBTL4, FOXP4, EIF2AK2, ECT2, FOXK1, SMARCAD1, CWF19L1, MCM7, NSD1, ZNF609, SIX4, GNL3L, QRICH1, NSUN2, BCORL1, MIDEAS, VRK1, BAZ1B, HNRNPH2, YY1AP1, HELLS, PAF1, PHC1, XRCC1, KPNA2, POLD1, EIF3G, TRUB1, NKRF, CHD1L, PSMA4, ANP32E, L3MBTL3, UBTF, KDM4B, AS3MT, DCTN4, ZBTB5, ZNF507, PHF12, XPA, WT1, GMEB1, HCFC1, RBBP7, KDM4A, NUP133, CHD3, WDHD1, ZC3H11A, PRPF6, PRIM2, TSHZ3, PTBP3, NSMCE2, SMC5, USP48, DDX50, TASOR, SETDB1, SMC6, SLX9, TDP1, KIF22, HMG20B, ZBTB35, ZHX1, NCOR1, CBX2, WRN, PSMC5, IRF2BP1, DAXX, ANLN, BAZ1A, MIS18BP1, NR3C1, UBN2, GTPBP4, NSD3, ATF7IP, ESF1, IWS1, GTSE1, CKB, MCM10, USP28, DIS3, NCOA2, SNX3, MLH1, GMPS

Column: mmc5.xlsx-Sheet1-Unnamed_3
Caption: See also Figures S2 and S3 and Tables S1, S2, S3, and **S4**  Table S4. List of SUMOylated Proteins that Recover Dependent on HSF1 Activity, Related to Figure 2
Genes (70): PSMC4, GMPS, SMC5, PSMC5, YY1AP1, BAZ1A, ZBTB35, L3MBTL3, NCOR1, MSH6, PDCD11, BYSL, ESF1, GMEB1, ATAD5, MKI67, EIF3G, CWF19L1, TSHZ3, NCOA1, PHF8, GTSE1, ZNF318, KPNA2, POLR2C, PRIM2, CHD1L, HPF1, WDR70, TET3, USP48, MCM3, XRCC1, GTF3C5, CKB, NR3C1, EIF3K, DDX41, CBX2, TDP1, SNX3, NSMCE2, BCOR, TFCP2, HNRNPH2, SRBD1, EIF2AK2, SIX4, NCOA2, PSMA4, STAT1, TRUB1, FIGNL1, FOXK2, NSD1, HMG20B, ZBTB5, XPA, ZNF609, SCML2, GNL3L, MIDEAS, MCM7, ANLN, PMS1, PES1, IRF2BP1, USP28, SUPT16H, SLX9

Column: mmc3.xlsx-Sheet1-Unnamed_3
Caption: See also Figures **S2**  Table S2. List of SUMOylated Proteins in Response to Heat Shock, Related to Figure 2
Genes (331): SSB, ZC3H11A, DSTN, IRF2BPL, DDX5, HNRNPUL1, TDP2, TRMT5, IRF2BP1, PHF12, NAA10, RBM10, RBM19, HSF2, SLFN11, QRICH1, LAS1L, XPA, CFL1, ARID5B, PRMT2IP, PTBP3, PHF8, PPIL4, DIS3, DDX54, RCC2, NUCLEOLIN, FOXP4, FEN1, FOXP1, PSMA4, FAM50A, ELAC2, PCBP2, ZNF608, RPS7, RNF20, AFF4, SUGP2, RAD18, DDX50, FOXK2, FTSJ3, KIF23, TSHZ3, NSMCE2, RBM4, WT1, SETDB1, WDR70, KRI1, TCERG1, NOSIP, PMS2, PSMC5, BUB3, UBTF, POLD3, RBM15, FIGNL1, CHD1L, DHX38, NSD2, HPF1, FOXM1, DDX46, KDM4A, ZNF318, C19orf47, DAXX, XRCC1, GTPBP4, LRIF1, PHF21A, VRK1, MYEF2, SRBD1, DTL, NCOA1, MASTL, ANXA11, ATAD5, HNRNPA0, EIF2AK2, GNL3, KAT7, PMS1, FBL, ARB2A, EIF3G, UTP14A, DDX10, JMJD1C, ZBTB5, REXO4, RNF40, BCOR, XRN2, UBN2, NAB2, PPM1G, NFAT5, ELF2, TRUB1, PA2G4, GNL3L, SMARCA5, RPL5, RRS1, SCML2, RPL3, RBM28, KPNA2, RBM12, GPATCH4, PRPF3, NCOR2, HNRNPM, BMS1, PES1, KIF22, USP11, RBM14, IWS1, TFCP2, RBM39, ZBTB40, ZNF195, POLK, PATZ1, CLSPN, CDC5L, ZNF507, ESF1, PRPF31, AATF, DNTTIP2, SF3A3, WDHD1, HMG20B, MLH1, RAD54L2, CWF19L1, UTP11, WDR12, SART3, DDX24, ZNHIT6, HNRNPH1, PUS7, SUPT16H, RPS3A, PARP1, RPS5, FUBP3, RTF1, MPHOSPH10, HMCES, HNRNPH2, RCC1, RPRD1A, ZHX1, ZNF221, WAPL, RADX, ANP32E, RPS14, AS3MT, CCAR2, PHC1, NIFK, YY1AP1, STAT1, ALKBH5, NR3C1, MCM10, ETAA1, MKI67, SRRT, PHF2, MCM3, ZFR, BRIP1, NSUN2, MSL2, CBX2, TSR1, GMPS, RPS8, NCBP3, RBBP7, ATF7IP, UBR7, GLRX3, UTP3, UHRF1, ADAR, SMC5, RACK1, HNRNPK, NVL, KDM4B, GMEB1, CEBPZ, DDX52, GTF2I, KIF18A, PRPF6, ZNF609, CHD3, TTLL12, NOL8, L3MBTL4, CWC27, TOPBP1, CDC73, LIG3, ELOA, GTSE1, BAZ1A, UTP25, PSMC4, ZBTB35, SMARCAD1, RPS11, NAB1, DDX47, KDM3B, WRN, PAF1, POLR2C, SLU7, NPM1, SIX4, MIDEAS, NKRF, TDP1, DDX21, USP48, EIF3K, MSH6, SNX3, SUB1, POLD1, SKI, SLX9, MCM7, PCBP1, NUP133, SALL2, DCTN4, XRCC6, RBM34, RPL4, BBX, MIS18BP1, L3MBTL3, RFC1, DDX1, RPL7A, NOL10, XRCC5, MYBL2, DDX41, LIN54, RAVER1, DNAJC8, EIF3I, USP28, BAZ1B, BYSL, LTV1, FOXK1, DHFR, ADNP2, NCOA2, QSER1, DDX18, NSD1, PAPOLG, RPL14, NACC2, KRR1, PCF11, TET3, CCT2, VEZF1, ATAD2, HELLS, GTF3C5, NFATC2IP, RRP7A, HJURP, USP1, BRD2, DDX17, SSRP1, TARDBP, RBM6, PRIM2, PSMC1, SPEN, ARL14EP, HCFC1, CFAP298, KIN, EXOSC10, BRCA1, BCORL1, PDCD11, PRPF4, DLGAP5, FRG1, STUB1, NSD3, PIAS4, KIF4A, TYMS, GNL2, CKB, SMC6, ECT2, PRC1, MPP1, INTS12, TASOR, NCOR1, ANLN, RNGTT, NUB1
